Paper: PMC10817034
Source: Rummagene, which extracts columns of genes from supplementary tables. Genes are given as human symbols even where the study used another organism, and not in the table's order.

Column: ijms-25-01196.nxml-Table_4-Gene
Genes (6): GAPDH, AKT2, AKT1, MAPK3, MAPK1, PIK3R1
